Gene lists read by software from the paper's tables and supplementary files (Rummagene). Names were converted to human gene symbols, whatever the organism studied; row order is not kept.

Genes (15): PRPS2 PLXDC2 NEURL4 APCS CXorf38 HNF4A PLEKHM2 GLO1 YWHAG CFI GPNMB IFNB1 AURKA FAIM MAPRE3
Column: v319.xml-Table_1-Gene

Paper: PMC11186717
